Paper: PMC1896008
Source: Rummagene, which extracts columns of genes from supplementary tables. Genes are given as human symbols even where the study used another organism, and not in the table's order.

Column: gb-2007-8-4-r53.nxml--Human_gene; gb-2007-8-4-r53-S3.xls-tajimaresults_txt-Unnamed_0
Caption: critical roles in the regulation of paralogs that have since undergone neofunctionalization. We found **3**  Co-ortholog CNEs that are also conserved in the vicinity of trans-dev paralogs in the human genomeBCLL1BEFB3EBF1/2/3/4PAX8PAX5SOX2ZNF703
Genes (6): EBF1, FIGN, PAX2, BCL11A, ZNF503, SOX1

Column: gb-2007-8-4-r53.nxml--Gene_region
Genes (5): BCL11A, EBF1, SOX1, ZNF503, PAX2
